Paper: PMC6145058
Gene lists read by software from the paper's tables and supplementary files (Rummagene). Names were converted to human gene symbols, whatever the organism studied; row order is not kept.

Column: IJG2018-9093785.nxml--Gene
Caption: Mix (Promega) and set of specific primers spanning exon-exon junction (sequences are presented in **Table 1**)  Sequences of the primers used for target gene expression analysisTGFB1RTGFB3TGFBR1TGFBR2TGFBR3PPIA
Genes (6): TGFB1, TGFBR3, TGFBR1, PPIA, TGFB3, TGFBR2
